Paper: PMC2701925
Source: Rummagene, which extracts columns of genes from supplementary tables. Genes are given as human symbols even where the study used another organism, and not in the table's order.

Column: 1479-5876-7-39.nxml--Gene
Caption: whose expression was increased to the greatest extent in MPD neutrophils were ZNF652, CBS, LMO**4**  Genes down-regulated the most in MPD neutrophils compared to those from healthy subjects (p < 0.05, t-tests)TPMTZNF75FAM3BUBE2D4AK2P2XP_933530.1PVRL2NFKBIAGADD45BPER1C9orf89DYNC1LI1RYBPWRBELA2CNTNAP3BUBE2E2ARL10RPS28C15orf29C20orf199NFKBIESCARB1TSP50EFR3BMLSTD1
Genes (23): ARL10, CARD19, CNTNAP3B, DYNC1LI1, EFR3B, ELANE, FAM3B, FAR2, GADD45B, GET1, KATNBL1, NECTIN2, NFKBIA, NFKBIE, PER1, PRSS50, RPS28, RYBP, SCARB1, TPMT, UBE2D4, UBE2E2, ZNF75D
